Paper: PMC9399107 (part 4 of 9)
Source: Rummagene, which extracts columns of genes from supplementary tables. Genes are given as human symbols even where the study used another organism, and not in the table's order.

Column: 41467_2022_32627_MOESM6_ESM.xlsx-8_myeloid_subsets-gene_name_Mφ_THBS1
Caption: PCA, UMAP, and Leiden clustering independently for further analysis. For these analyses, the first **3**  Supplementary Data 3
Genes (484): ABCA1 ABHD5 ACSL1 ACSL3 ACTN1 ADAM8 ADGRE2 ADGRE5 AGFG1 AGO2 AGTRAP AMPD2 ANPEP ANXA1 ANXA5 APLP2 APOBEC3A AQP9 AREG ARHGDIA ARID5A ARL5B ARL8B ARLN ASAH1 ATG2A ATP13A3 ATP1A1 ATP1B3 ATP2B1 ATP6V1F AVPI1 AZIN1 B4GALT1 B4GALT5 BACH1 BASP1 BCAT1 BCL2A1 BCL3 BIRC3 BNIP3L BTG1 C17orf107 C5AR1 C9orf72 CARD16 CARD19 CCL20 CCL3 CCL3L1 CCL4 CCRL2 CD14 CD163 CD300E CD44 CD48 CD52 CD55 CD63 CD93 CD99 CDC37 CDC42EP2 CDKN1A CEBPB CEBPD CFD CFLAR CFP CHD1 CHMP1B CHRNE CHSY1 CIB1 CKAP4 CLEC4D CLEC4E CLIC1 COTL1 COX4I1 COXFA4L3 CPD CRADD CREM CSF3R CSGALNACT2 CSRNP1 CSTA CTNNB1 CTSB CTSL CXCL2 CXCL3 CXCL8 CYB5D1 CYCS CYRIA DCUN1D3 DDIT4 DDX21 DDX3X DDX60L DENND3 DENND5A DGAT2 DNAAF1 DNTTIP2 DSE DUSP1 DUSP2 EAF1 ECE1 EEF1D EFHD2 EHD1 EIF1 EIF4G2 ELL2 ELOB EMD EMILIN2 EMP1 EMP3 ENO1 EPB41L3 EREG ERGIC1 ETF1 ETS2 ETV3 EZR FAU FCAR FCER1G FCGR2A FCN1 FGR FLNA FLOT1 FNDC3B FOSB FOSL1 FOSL2 FPR1 FPR2 FTH1 FURIN G0S2 GABARAP GABARAPL1 GADD45B GAPDH GCH1 GK GK5 GLIPR2 GLUL GNA15 GNB2 GNG5 GPAT4 GPCPD1 GPR132 GPR183 GPR84 GRB2 GRINA GSTO1 GUK1 H3-3A H3-3B HAPSTR1 HBEGF HCK HCST HGSNAT HIF1A HLA-B HNRNPA2B1 HNRNPA3 HNRNPM HPSE HRH2 ICAM1 IER3 IFITM2 IFITM3 IL10 IL1A IL1B IL1RAP IL1RN IL4R IL6 IL6R IRAK2 IRAK3 IRF2BP2 IRS2 ISG20 ITGA5 ITGAX ITPRIP IVNS1ABP JMJD1C JOSD1 JUNB JUND KCTD20 KDM6B KYNU LAMB3 LAPTM5 LCP2 LDHA LDLR LILRA5 LILRB2 LIMK2 LIMS1 LIPN LITAF LPCAT1 LRG1 LRRFIP1 LYPD3 LYZ MAP2K1 MAP2K3 MAP3K20 MAP3K8 MAPK7 MARCKSL1 MARCO MAT2A MCEMP1 MCL1 MEFV METRNL MGAT1 MMP19 MPHOSPH6 MT-ND1 MT-ND2 MT-ND4 MT2A MTF1 MX2 MXD1 MYO1G MYO9B NAF1 NAMPT NCF2 NDEL1 NDRG1 NFAT5 NFE2L2 NFIL3 NFKB1 NFKB2 NFKBIA NFKBID NFKBIZ NIBAN2 NINJ1 NLRP3 NOCT NOP10 NR4A1 NR4A2 NR4A3 NRG1 OAZ1 OLR1 OSM OXSR1 PAPSS2 PDE4A PDE4B PDE4D PER1 PFDN5 PFKFB3 PGA3 PHACTR1 PHC2 PHLDA1 PHLDA2 PHLDB1 PID1 PIGA PIM3 PKM PLAUR PLEK PLEKHG2 PLIN2 PLK2 PLK3 PLSCR1 PNP PNPLA8 PNRC1 POLR1F POMP POR PPARD PPIF PPP1CB PPP1R15A PPP1R15B PRELID1 PRNP PRR7 PTGER2 PTGS2 PTPRE PTX3 PURB QSOX1 RAB20 RAB21 RAB31 RABGEF1 RANBP2 RARA RBKS REL RELB RETN RGCC RGS2 RHBDD2 RHOU RILPL2 RIPK2 RNF144B RNF149 RNF19B RPL13 RPL18 RPL18A RPL19 RPL21 RPL24 RPL26 RPL27 RPL28 RPL29 RPL30 RPL32 RPL34 RPL35A RPL37A RPL39 RPL7 RPL8 RPLP1 RPLP2 RPS11 RPS12 RPS13 RPS14 RPS15 RPS16 RPS2 RPS24 RPS28 RPS8 RPS9 RUNX1 RYBP S100A10 S100A11 S100A12 S100A4 S100A6 S100A8 S100A9 SAMSN1 SAT1 SDC4 SDCBP SEC62 SELENOK SEMA6B SERF2 SERP1 SERPINA1 SERPINB1 SERPINB2 SERPINB9 SFPQ SH3BGRL3 SH3BP5 SH3PXD2B SIGLEC12 SIPA1L1 SKI SKIL SLA SLC11A1 SLC15A3 SLC16A3 SLC25A37 SLC2A3 SLC36A4 SLC43A2 SLC44A1 SLC7A5 SNAI1 SOCS3 SOD2 SORL1 SPAG9 SPATA13 SPHK1 SRA1 SRGN SRSF3 SRSF5 STAT3 STX11 STXBP2 SYAP1 SYN1 TAMALIN TET2 TFDP1 TGFBI TGIF1 TGM2 THAP2 THBD THBS1 TIMP1 TIPARP TLE3 TLR2 TLR4 TMEM120A TMEM167A TNFAIP2 TNFAIP3 TNFAIP6 TNFRSF1B TNIP1 TNIP3 TOM1 TOP1 TPM4 TPT1 TRAF1 TREM1 TRMT6 TSPO TYMP TYROBP UBA52 UBALD2 UBE2D3 UPP1 USP36 VAPA VCAN VDR VEGFA VIM VMP1 VPS37B WARS1 WTAP XBP1 YBX3 ZC3H12A ZEB2 ZFP36 ZFYVE16 ZNF267 ZNF281 ZNF331

Column: 41467_2022_32627_MOESM6_ESM.xlsx-8_myeloid_subsets-gene_name_Mφ_APOE
Caption: PCA, UMAP, and Leiden clustering independently for further analysis. For these analyses, the first **3**  Supplementary Data 3
Genes (498): A2M ABCA1 ABCC5 ABCG1 ABHD12 ABL2 ACOT13 ACP2 ACP5 ADAM28 ADAM9 ADAMDEC1 ADAP2 AHR AIG1 AKR1A1 AKR1B1 ALCAM AMDHD2 ANKH ANXA2 ANXA5 AP1B1 AP2A2 APMAP APOC1 APOE ARHGAP18 ARL2 ARL4C ARL6IP1 ARPIN ARSA ASAH1 ATF3 ATOX1 ATP1B1 ATP2C1 ATP6AP1 ATP6AP2 ATP6V0B ATP6V0C ATP6V0E1 ATP6V1C1 ATP6V1F ATP6V1H ATRAID AXL B2M BCAP31 BEX3 BEX4 BMP2K BST2 C1QA C1QB C1QC C1orf54 C2 C3 C3AR1 CALM1 CALR CALU CANX CAPG CAPZB CBR1 CCDC107 CCDC47 CCL18 CCL2 CCL3 CCL3L1 CCL4 CCL4L2 CD14 CD163 CD163L1 CD164 CD209 CD276 CD4 CD40 CD59 CD63 CD68 CD72 CD74 CD81 CD83 CD84 CD9 CDK4 CEP170 CHCHD10 CHID1 CIAO2A CISD2 CITED2 CLN8 CLTA CMKLR1 CNDP2 COLGALT1 COMT CORO1B COXFA4 CPM CREBL2 CREG1 CRYL1 CSF1R CST3 CSTB CTSA CTSB CTSC CTSD CTSH CTSL CTSZ CXCL1 CXCL16 CXCL2 CXCL3 CXCL8 CYB5R1 CYBA CYFIP1 DAB2 DAD1 DAPK1 DBI DBNDD2 DDOST DHRS3 DHRS7 DNAJB1 DNAJB6 DNASE2 DNPH1 DOCK4 DPP7 DRAM1 DRAM2 DSC2 DST EBI3 EGR1 EGR2 EIF4A3 EML4 ENG ENOSF1 ENPP2 EPB41L2 EPHX1 ETV5 F13A1 FABP3 FABP5 FAM20A FCER1G FCGR1A FCGR2A FCGR3A FCGRT FCHO2 FEZ2 FILIP1L FMN1 FMNL2 FNDC3B FNIP2 FOLR2 FOSB FPR3 FRMD4A FRMD4B FTL FUCA1 FUCA2 GAA GADD45B GAL3ST4 GALM GATM GBA1 GIMAP5 GLA GLMP GLUL GM2A GNB4 GNPDA1 GNPTAB GNPTG GPNMB GPR137B GPR183 GPR34 GPX3 GPX4 GRN GSN GUSB HAVCR2 HERPUD1 HES1 HEXA HEXB HLA-DMA HLA-DMB HLA-DOA HLA-DPA1 HLA-DPB1 HLA-DQA1 HLA-DQA2 HLA-DQB1 HLA-DQB2 HLA-DRA HLA-DRB1 HLA-DRB5 HLA-E HMOX1 HNMT HS3ST1 HSD17B14 HSD17B4 HSP90AA1 HSP90AB1 HSP90B1 HSPA1A HSPA1B HSPA5 HSPA8 HSPB1 HSPD1 HSPE1 HSPH1 ICAM1 ID3 IDH1 IER3 IGF1 IGSF6 IL18 IL18BP IL2RA IQGAP2 ITGAV ITGB5 ITM2B ITPR2 JPT1 JUN KCNMA1 KDELR1 KDELR2 KLF6 LACC1 LAIR1 LAMP1 LAMP2 LAP3 LAPTM4A LAPTM5 LGALS3 LGALS3BP LGMN LHFPL2 LILRB4 LILRB5 LIPA LITAF LMAN1 LMAN2 LMNA LPAR6 LRPAP1 LTC4S LY96 M6PR MAF MAFB MAFF MARCKS MCOLN1 MDH1 ME1 MERTK MESD MFSD1 MGAT1 MGAT4A MGLL MGST2 MGST3 MITF MKNK1 MLEC MMP14 MMP19 MMP9 MPP1 MRC1 MS4A4A MS4A6A MS4A7 MSR1 MT-ND4L MYDGF MYO5A NAA20 NANS NCEH1 NCF4 NDFIP1 NECTIN2 NEK6 NENF NEU1 NFIC NPC2 NPL NPM1 NR1H3 NR4A2 NRP1 NRP2 NTAN1 NUDT14 NUPR1 OLFML2B OLFML3 OSBPL1A OTOA P2RX4 P4HB PCBD1 PDE4DIP PDIA3 PDIA4 PDIA6 PDXK PEBP1 PEPD PHLDA1 PIK3IP1 PIK3R1 PLA2G15 PLA2G7 PLAU PLBD2 PLD3 PLIN2 PLTP PLXND1 PMP22 PPIB PPT1 PRDM1 PRDX1 PRDX4 PRNP PRXL2A PSAP PTGER4 PTGS1 PTMS PTTG1IP RAB13 RAB20 RALA RALGDS RASGEF1B RASSF4 RB1 RBM47 RENBP RGL1 RGS1 RGS10 RHEB RHOB RHOBTB3 RNASE1 RNASE6 RNASET2 RNF13 RNF130 RPN2 SCAMP2 SCARB1 SCARB2 SCD SCP2 SCPEP1 SDC3 SDCBP SDCCAG8 SDF2L1 SDS SDSL SEC11C SELENOP SERPING1 SGK1 SGPL1 SH3PXD2B SIGLEC1 SIRPA SLAMF7 SLAMF8 SLC16A10 SLC1A3 SLC2A8 SLC31A1 SLC31A2 SLC37A2 SLC38A6 SLC39A1 SLC3A2 SLC40A1 SLC43A3 SLC4A7 SLC67A1 SLC7A8 SLCO2B1 SMIM30 SMPDL3A SMS SNX2 SNX29 SNX5 SNX6 SNX8 SNX9 SOD1 SORBS3 SPATS2L SPINT2 SPPL2A SPRED1 SQSTM1 STAB1 STMN1 STOM SWAP70 SYNGR2 TCEAL3 TCEAL4 TCEAL9 TCN2 TECR TFEC TFPT TFRC TGFBI TIMP2 TM2D2 TM6SF1 TMBIM6 TMED10 TMED9 TMEM14C TMEM176A TMEM176B TMEM35B TMEM37 TMEM50A TMEM51 TMEM59 TMEM70 TNF TNFAIP3 TNFSF12 TNFSF13 TPP1 TREM2 TRPM2 TSC22D1 TSPAN4 TTYH3 TUBA1B TUBA1C TUBB TYROBP UBB UBC UGCG VAMP8 VAT1 VMO1 VOPP1 VSIG4 YWHAH

Column: 41467_2022_32627_MOESM6_ESM.xlsx-8_myeloid_subsets-gene_name_DC_LAMP3
Caption: PCA, UMAP, and Leiden clustering independently for further analysis. For these analyses, the first **3**  Supplementary Data 3
Genes (495): ABCC4 ACHE ACOT13 ACOT9 ACTB ACTG1 ADAM12 ADAM19 ADORA2A ADTRP ALDH2 ALPK2 ANKLE2 ANKRD10 ANKRD33B ANTXR2 ANXA3 ANXA6 ANXA7 AOC1 APMAP APOBEC3G APPL1 ARAP2 ARHGAP10 ARHGAP22 ARHGEF2 ARHGEF7 ARID4A ARID4B ARL6IP5 ARPP19 ASMTL ASXL1 ATAD2B ATF4 ATF5 ATOX1 ATP11C ATP6V0A2 ATP6V1G1 ATP8A1 B2M BASP1 BCL2L11 BCL2L14 BHLHE40 BIRC2 BIRC3 BLVRA BMAL2 BMP2K BRD2 BTG1 BTG3 BTN2A2 BZW1 CALCRL CASP7 CBLB CCDC28B CCDC50 CCL17 CCL19 CCL22 CCNG2 CCNI CCR7 CD200 CD274 CD40 CD70 CD74 CD80 CD83 CD84 CD86 CDC42 CDC42SE1 CDC42SE2 CDKN1A CEP350 CERS6 CFL1 CFLAR CHD3 CHRFAM7A CHST7 CIITA CIRBP CLEC16A CLIC2 CLINT1 CLPTM1 CMTM6 CNN2 COA1 COMMD1 COMTD1 CRIP1 CRLF2 CRYBG1 CSF2RA CSF2RB CST7 CTSH CTTNBP2NL CXCR4 CYB5A CYRIA CYSTM1 CYTH1 CYTIP DAAM1 DAPK1 DAPP1 DBI DCAF6 DCTN2 DDB2 DDX6 DERL1 DHX58 DLGAP4 DNAJA1 DNAJB6 DNAJC15 DOCK10 DPP9 DSG2 DUSP4 DUSP5 EBI3 EDARADD EDF1 EEF1A1 EEF1G EEF2 EIF1 EIF3E EIF4A2 ENO3 ENOX1 EPSTI1 ERICH1 ETV3 F11R FAM162A FARP2 FAS FBXW5 FILIP1L FLT3 FNBP1 FOXP1 FSCN1 FXR1 FYTTD1 GABARAPL2 GADD45A GCSAM GLS GNG5 GOLM2 GPBP1 GPR132 GPR137B GPR157 GPR183 GPX4 GRAMD1A GRHPR GRK3 GRSF1 GSN GSTP1 H2AZ1 H2BC12 H6PD HAX1 HILPDA HINT1 HIVEP1 HLA-DOB HLA-DPA1 HLA-DPB1 HLA-DQA1 HLA-DQB1 HLA-DRA HLA-F HMGCS1 HMGN1 HMGN3 HMSD HNRNPA1 HNRNPDL HSPA8 HSPB1 IAH1 ID2 IDO1 IL13RA1 IL15 IL2RG IL32 IL4I1 IL7R ILK IRF1 IRF4 ISCU JAK1 JUN KDM2B KHDRBS1 KIF2A KLF6 KPNB1 KYNU LAD1 LAMP3 LIMCH1 LMNB1 LRRFIP2 LRRK1 LSP1 LUZP1 LY75 LYST MACROH2A2 MAFF MALSU1 MALT1 MAP3K1 MAP3K13 MAP3K14 MAP4 MARCKS MARCKSL1 MBNL2 MCM5 MCOLN2 MED28 MGLL MICAL1 MINK1 MMD MOB1B MOSPD2 MREG MRPS6 MRTFA MT-CO1 MT-ND4L MTHFD2 MVP MYL6 MYO1C MYO1G N4BP2L1 NABP1 NAP1L1 NAV1 NCCRP1 NDE1 NECAP2 NECTIN2 NET1 NFKB1 NFKB2 NIBAN1 NIT2 NME3 NMRK1 NOP58 NPM1 NR4A3 NRP2 NT5DC1 NUAK2 NUB1 NUP98 OLA1 OST4 OSTF1 P2RY10 P2RY8 PACS1 PALLD PALM2AKAP2 PARK7 PDCD1LG2 PEA15 PELI1 PFKL PFN1 PIAS1 PIKFYVE PIM1 PIM2 PITPNB PLAAT3 PLAGL1 PLEKHG1 PLGRKT PMAIP1 PNISR PNRC1 POGLUT1 POLR2E PPA1 PPDPF PPIA PPM1K PPP1R15B PPP1R16B PPP1R2 PPP2R1A PPP3CC PRMT1 PRMT2 PSD3 PSEN2 PSME1 PTGES2 PTGIR PTMA PTMS PTPN1 PVR RAB11A RAB13 RAB29 RAB30 RAB5B RAB8B RAB9A RAD21 RALA RALY RAMP1 RAN RAP1B RAP2B RASSF2 RASSF4 RBM4 RDX REL RELB REPIN1 RFTN1 RFX5 RGS1 RHOC RHOF RIPK2 RNASEH2B RNF115 RNF144B RNF145 RPL10 RPL14 RPL35A RPL36AL RPL7A RPS25 RPS27A RPS27L RSF1 RSU1 RUBCN RUFY3 S1PR1 SAMSN1 SEC61B SELENOW SEMA7A SERPINF1 SERTAD2 SESN1 SESN3 SF3A1 SH3PXD2A SIAH2 SIL1 SINHCAF SIRAL2 SKP1 SLC22A23 SLC25A3 SLC41A2 SLC44A1 SLC5A6 SLC6A6 SLC7A11 SLCO5A1 SMARCA2 SMARCE1 SMG1 SMNDC1 SNN SNX11 SOCS1 SOCS2 SPAG7 SPIB SPPL2A SPRED2 SQSTM1 ST3GAL1 ST3GAL5 ST3GAL6 ST8SIA4 STARD7 STK4 SUB1 SUMO2 SWAP70 SYNGR2 SYNPO2 TAGLN2 TAMALIN TANK TAP1 TAPBP TBC1D4 TBC1D8 TBCA TBCB TFG THRAP3 TMEM123 TMEM131 TMEM131L TMEM14C TMEM150C TMEM176A TMEM176B TMEM268 TMSB10 TMSB4X TNFAIP8 TNFRSF11A TNFRSF9 TNIP1 TNIP2 TOMM34 TRABD2A TRADD TRAF1 TRAFD1 TREML1 TRIB1 TRIP10 TSPAN13 TSPAN15 TSPAN33 TSTD1 TTYH2 TUBA1A TUBA1C TUBB TUBB2A TUBB4B TUBB6 TVP23A TXN UBB UBC UBD UBE2F USP12 UVRAG VAC14 VCP VDAC1 VDAC2 VIM VOPP1 WBP1 WDR1 WDR33 WHAMM YWHAQ YWHAZ ZBTB10 ZBTB38 ZC3H7A ZEB1 ZFAND5 ZFP36L1 ZNF260 ZNF292 ZNG1E

Column: 41467_2022_32627_MOESM6_ESM.xlsx-8_myeloid_subsets-gene_name_cDC1_XCR1
Caption: PCA, UMAP, and Leiden clustering independently for further analysis. For these analyses, the first **3**  Supplementary Data 3
Genes (497): ABRACL ACAP1 ACTB ACTG1 ACTN1 ACTR3 ADAM19 ADISSP ADSL AGPAT1 AIM2 AKR7A2 ANKRD39 ANP32E ANPEP ANXA6 AP1G2 AP1S3 APH1A APOL3 ARF6 ARHGAP5 ARL5A ARPC2 ARPC5L ASAP1 ASB2 ATG3 ATP1A1 ATP5MC3 ATP6V0A2 BASP1 BATF3 BCL2L11 BCL2L14 BID BIK BLOC1S6 BRD2 BRK1 BTG2 BTLA BUD23 BZW2 C1QBP C1orf21 C1orf54 CACYBP CADM1 CALCRL CALR CAMK2D CAMK2G CAMTA1 CCDC12 CCDC126 CCDC6 CCND1 CCSER1 CCT2 CCT8 CD226 CD59 CD74 CD83 CDK2AP2 CDKN2C CFL1 CKLF CKS2 CLEC2B CLEC9A CLIC2 CLN3 CLNK CLTB CNN2 CNPPD1 COMTD1 COPZ1 COX5A COX6A1 COX7C CPNE3 CPVL CRIP1 CS CSF2RA CSRP1 CST3 CST7 CTNNBIP1 CXCL16 CYB5R3 CYP2S1 CYYR1 DAPP1 DARS1 DBN1 DBNDD2 DCTPP1 DCXR DEGS1 DENND1B DGAT2 DHTKD1 DLGAP4 DNAJC15 DNAJC4 DNASE1L3 DST DSTN DUSP2 DUSP4 EBPL ECHS1 EDEM1 EEF1B2 EEF1G EGLN2 EGLN3 EHD4 EIF3L EIF5A EIF5B EIF6 ELOVL5 ENO1 ENSA ERH ETV6 EVL FABP5 FAM162A FARP2 FARS2 FGD2 FKBP1B FLOT2 FLT3 FNBP1 FSCN1 FUCA1 G3BP2 GCHFR GCSAM GINM1 GLTP GM2A GNAO1 GNG7 GPAA1 GPAT3 GPR137B GPR157 GPR160 GPRIN3 GSTP1 GTF2B GYPC H2AX HAVCR2 HDAC9 HINT1 HLA-DMA HLA-DOB HLA-DPA1 HLA-DPB1 HLA-DQA1 HLA-DQA2 HLA-DQB1 HLA-DQB2 HLA-DRA HLA-DRB1 HLA-DRB5 HMGA1 HMGN1 HMGN4 HNRNPA0 HNRNPLL HPS5 HSD17B12 HSH2D HSPA8 HSPBP1 IAH1 ICAM3 ID2 IDH2 IDH3A IDO1 IFT20 IFT25 IGFBP7 IL16 INPP5F IRAK2 IRF8 ITGB7 ITSN2 JPT1 KCNK6 KDSR KIAA1958 KIF16B KIF2A KPNA2 LAG3 LDHA LDHB LDLRAD4 LGALS2 LIMA1 LIMD2 LMNA LMNB1 LRRCC1 LSM5 LSM6 LSP1 LTB LY75 LYRM4 MACROH2A1 MAGEF1 MAP2K6 MAP3K13 MAP4K1 MARCKSL1 MBP MCM5 MCOLN2 MCUR1 METTL26 MFF MIF MIF4GD MLEC MLF2 MMADHC MPC2 MPG MPST MRPL18 MRPL47 MSL3 MTDH MYADM MYL12A MYL6 MZT2A MZT2B NAAA NAALADL1 NAP1L1 NAV1 NCOA7 NDRG2 NDUFC2 NDUFS4 NDUFV2 NET1 NFATC2 NFKBID NIBAN1 NME1 NME2 NME4 NOP58 NOPCHAP1 NPM1 NSMCE1 NUBPL NUTF2 ODC1 OFD1 OSBPL9 OSTC OTUB1 OXSR1 P2RY14 P2RY6 PABPC1 PAFAH1B3 PARM1 PARP1 PDE6D PDIA3 PDIA6 PDLIM1 PDLIM7 PEBP1 PFDN2 PFN1 PIKFYVE PIM2 PKIB PLCD1 PLEK PLPP1 PNMA1 POLD2 PON2 PPA1 PPIA PPIB PPM1G PPM1J PPM1M PPP3CC PPT1 PRCP PRDX2 PRKRA PRMT1 PRMT2 PSMA2 PSMA3 PSMA6 PSMB2 PSMB5 PSMB9 PSMC6 PTGES2 PTK2 PTMA PTMS PTPN22 PTPRCAP PTRHD1 QPCT R3HDM4 RAB11A RAB11FIP1 RAB11FIP4 RAB29 RAB30 RAB32 RAB5A RAB7B RAB8B RALY RAMP1 RAN RBMX RCN2 REC8 REEP3 REPIN1 RFTN1 RGCC RGS10 RHOC RHOF RNF5 RNH1 ROGDI ROMO1 RPL10A RPL14 RPL18A RPL23A RPL27A RPL3 RPL31 RPL35 RPL4 RPL5 RPL8 RPLP0 RPS11 RPS16 RPS18 RPS2 RPS21 RPS23 RPS5 RPS6 RPSA RUBCNL RUSC1 S100B SAP18 SCARB1 SCARF1 SDHA SEC13 SELPLG SEMA7A SEPHS2 SEPTIN11 SEPTIN6 SERPINB1 SERPINF2 SERTAD3 SFT2D2 SH3BP4 SHTN1 SINHCAF SLAMF7 SLAMF8 SLC1A5 SLC25A3 SLC25A5 SLC38A1 SLC66A1 SMARCC1 SMCO4 SMIM14 SNRNP25 SNRPA SNRPD1 SNRPD2 SNRPE SNRPF SNX3 SNX8 SNX9 SPINT2 SPNS1 SRI SRP19 SRSF2 SRSF7 SRSF8 SS18L2 SSRP1 ST8SIA4 STK17A STK4 STMN1 STX12 SUB1 SUSD3 TACSTD2 TAF15 TAGLN2 TAP1 TBCB TCTN3 TECR THBD THEM4 TIMM17A TLR10 TMED10 TMED3 TMEM14A TMEM243 TMEM50B TMSB4X TMX1 TNNI2 TOMM22 TOMM34 TOR3A TOX TP53I13 TPM4 TPMT TRAF4 TRIB1 TRMT112 TRPV2 TSPAN13 TSTD1 TTYH2 TUBA1A TUBA1B TUBA1C TXN TXNL1 UBE2A UBE2I UBE2N UBE2V2 UBL7 UCP2 UNC119 UPF2 VAC14 VARS1 VCP VDAC1 VDAC3 VDR VIM VMO1 VOPP1 WDFY4 WDR1 XCR1 YIF1B ZEB1 ZNF296 ZNF366 ZYX

Column: 41467_2022_32627_MOESM6_ESM.xlsx-8_myeloid_subsets-gene_name_cDC2_CD1C
Caption: PCA, UMAP, and Leiden clustering independently for further analysis. For these analyses, the first **3**  Supplementary Data 3
Genes (495): ABI3 ACAA1 ACAP1 ACTB ACTG1 ACTR3 ADAM19 ADAM28 ADAM8 AFF3 AGPAT1 AHR AK2 AKR1B1 ALCAM ALDH2 ALG2 ALOX5AP APEX1 APMAP APPL1 AREG ARF6 ARHGAP5 ARHGDIB ARL4C ARL5A ARL6IP5 ATF3 ATIC ATP5F1C ATP5MC3 ATXN10 AXL BANF1 BBX BEX4 BHLHE40 BID BTF3 BUD23 BZW2 C1QBP CACNA2D3 CACYBP CALHM6 CALR CAMK1D CAT CCDC107 CCDC6 CCDC88A CCNB1IP1 CCND2 CCND3 CCNH CCR6 CCT2 CCT3 CCT4 CCT6A CCT7 CCT8 CD1C CD1D CD1E CD207 CD58 CD69 CD72 CD74 CD83 CD86 CDC123 CDC42SE2 CDK2AP2 CDKN1B CEACAM4 CEBPD CELF2 CFL1 CHAF1A CHCHD3 CHKA CHLSN CHPT1 CHST11 CIB1 CIITA CKLF CKS2 CLDND1 CLEC10A CLEC4A CLIC2 CLNS1A CMTM6 CNN2 COA4 COMMD8 COPS3 COTL1 COX5A COXFA4 COXFA4L3 CPVL CRYBG1 CSF2RA CSRNP1 CST3 CST7 CTNND1 CTSH CXCL16 CXCR4 CYB5R3 CYCS CYP2S1 CYRIB CYTIP DBI DBNDD2 DBNL DCK DCTPP1 DCXR DDIT4 DDOST DEF6 DEGS1 DENND1B DNAJC4 DNMT1 DOCK10 DUSP23 DUSP4 DUT ECHS1 EEF1A1 EEF1B2 EEF1G EIF2AK4 EIF3I EIF3L EIF4G3 ELMO1 ELOVL5 ENSA ENTPD1 ERH ETFA ETHE1 ETV3 FABP5 FAM162A FBL FCER1A FCGR2B FDFT1 FILIP1L FKBP5 FLT3 FYTTD1 GABARAPL2 GDI2 GGCT GLA GLIPR1 GLO1 GLRX3 GNG10 GPAT3 GPR157 GPR183 GPR35 GPRIN3 GSN GTF2B H2AZ2 HAVCR2 HCLS1 HERPUD1 HIC1 HINT1 HLA-DMA HLA-DMB HLA-DOA HLA-DPA1 HLA-DPB1 HLA-DQA1 HLA-DQA2 HLA-DQB1 HLA-DQB2 HLA-DRA HLA-DRB1 HLA-DRB5 HMGA1 HMGB1 HMGN1 HNRNPA0 HNRNPA1 HNRNPA3 HNRNPAB HNRNPF HNRNPLL HNRNPR HNRNPUL1 HPRT1 HPS5 HSP90AB1 HSPA8 HSPD1 HSPE1 IDH2 IFNGR1 IL13RA1 IL18 IL1R2 IL2RG IL4I1 IL7R ILF2 IMPA2 IMPDH2 INSIG1 IRF4 ISOC2 ITGB7 JAML KCNK6 KCNMB1 KHDRBS1 KLF4 LAGE3 LAMP3 LDHA LDHB LDLRAD4 LGALS2 LITAF LMNA LMNB1 LPCAT2 LPXN LSM2 LSM5 LSP1 LTB LYPLA1 MACROH2A1 MAFF MAGOH MALT1 MAP3K13 MAP3K8 MAP4K1 MAT2A MBOAT7 MCOLN2 MGST2 MIF MIF4GD MIS18BP1 MLEC MPC2 MRC1 MRPL13 MRPL18 MRPL3 MRPL55 MT-ND4L MTHFD2 MYL12A MZT2A MZT2B NAA10 NAP1L1 NBDY NDRG2 NDUFA12 NDUFS8 NDUFV1 NDUFV2 NECTIN2 NET1 NFATC2 NHP2 NME1 NME2 NOPCHAP1 NPM1 NR4A1 NR4A2 NR4A3 NUCKS1 NUCLEOLIN NUDT1 NXT1 OLA1 OPN3 OSTC PA2G4 PACSIN2 PAK1 PALLD PARM1 PCBD1 PDCL3 PDIA3 PEA15 PEBP1 PER1 PFDN2 PFN1 PHB1 PHB2 PKIB PLAC8 PLD4 PLGRKT PLSCR1 PNN POLR2E POLR2G PON2 PPA1 PPA2 PPHLN1 PPIA PPIB PPIH PPM1G PPP1R14A PRCP PRDX6 PRMT1 PRMT2 PRMT9 PSIP1 PSMA1 PSMA3 PSMA6 PSMD8 PSMG2 PSTPIP2 PTGER4 PTMA PTMS PTPN1 PTRHD1 RALA RAN RANBP1 RAP1A RASSF5 RBBP4 RBM3 RBMX REL REV3L RFTN1 RGCC RGS1 RGS10 RHEB RHOC RHOF RIPK2 RNASE6 RNASEH2B RPL10 RPL10A RPL14 RPL15 RPL18A RPL23A RPL27A RPL3 RPL35 RPL4 RPL5 RPL7A RPL8 RPLP0 RPS16 RPS17 RPS18 RPS19 RPS2 RPS23 RPS25 RPS3 RPS3A RPS4X RPS5 RPS6 RPS7 RPSA RSU1 RTF2 RTRAF RUNX3 S100B SAMHD1 SAMM50 SARAF SATB1 SEC13 SEPTIN6 SEPTIN7 SERBP1 SET SGK1 SINHCAF SKIL SLAMF8 SLC25A39 SLC25A5 SLC38A1 SLC8A1 SMARCC1 SNRPA SNRPA1 SNRPD1 SNRPD3 SNRPF SNX20 SNX8 SPATS2L SPIB SPINT1 SPINT2 SRP9 SRSF2 SRSF7 SRSF9 SSBP1 SSR1 ST14 STK17B STK38L STK4 STOML2 STRAP SUB1 SUMO2 SUMO3 SUSD3 SYAP1 SYNGR2 SYTL3 TAF10 TAGLN2 TAMALIN TCTN3 TES THOC7 TIMM17A TIPARP TMEM109 TMEM123 TMEM14B TMEM14C TMEM230 TMEM273 TMSB10 TMSB4X TOMM22 TOMM34 TOR3A TP53I13 TPI1 TPM4 TTC19 TUBA1B TXNL1 UBE2A UBE2E2 UBE2I UBE2N UBE2V1 UCHL3 UCP2 UFC1 UVRAG VDAC1 VDAC3 VOPP1 VPS29 VPS35 YIF1B YPEL5 YWHAH YWHAQ ZFP36

Column: 41467_2022_32627_MOESM6_ESM.xlsx-8_myeloid_subsets-gene_name_pDC_LILRA4
Caption: PCA, UMAP, and Leiden clustering independently for further analysis. For these analyses, the first **3**  Supplementary Data 3
Genes (482): A1BG ABCE1 ABHD15 ACAP1 ACTN4 ADA ADAM19 AEBP1 AFF3 AGPAT5 AHCY AHI1 AKAP13 AKAP9 AKNA AKR1C3 ALG2 ALOX5AP AMZ2 ANAPC16 ANKRD11 ANKRD12 ANKRD53 AP3S1 APEX1 APP AREG ARHGEF7 ARL4C ATF5 ATG101 ATG12 ATP13A2 ATP2A3 B4GALT1 BAG1 BANP BCL11A BCL2L11 BHLHE40 BLNK BRD2 BTAF1 BTG2 C11orf58 C12orf57 C12orf75 CALCRL CARD11 CAT CBFA2T3 CBX4 CCDC186 CCDC50 CCDC69 CCDC88A CCND3 CD164 CD2AP CD320 CD47 CD74 CD99 CDK2AP2 CENPC CERS6 CHAF1A CHCHD2 CHD9 CHPF CIITA CIRBP CLEC4C CLIC3 CLINT1 CLN8 COBLL1 COMMD6 CORO1C CREB3L2 CREM CSF2RB CTNS CXCR3 CXCR4 CXXC5 CYB561A3 CYFIP2 DAAM1 DBI DCK DCPS DDAH2 DDIT4 DDX24 DDX5 DERL3 DHRS7 DIPK2A DNAJB9 DNAJC4 DRD4 DSTN DUSP22 DUSP5 EDEM1 EEF1A1 EEF1B2 EEF1G EEF2 EGLN3 EIF1AX EIF2AK4 EIF4A3 EIF5 EMB ENTPD7 EPC1 ERCC1 ERN1 ERP29 ETV3 ETV6 EZR FAABTP FAM177A1 FAM53C FBXW11 FCHSD2 FKBP2 FLNB FNBP4 FUT7 FUZ FYTTD1 G3BP2 GAB1 GABARAPL2 GAPT GAS6 GCC2 GGA2 GLO1 GNA15 GNAS GNG7 GNL3 GORASP2 GPR183 GPR65 GRAMD1B GRAMD4 GRSF1 GTF2I GTPBP1 GZMB H1-2 H1-3 H2AC6 H2AX H2AZ2 H2BC12 H3-3B H4C3 HERPUD1 HIGD1A HINT1 HIVEP1 HLA-DQA1 HMGB1 HMGN1 HMGN3 HNRNPA0 HNRNPA1 HNRNPUL1 HSD17B12 HSP90B1 HVCN1 HYOU1 IDH3A IDI1 IDS IGF2R IGFLR1 IKZF1 IL2RG IL3RA INPP4A IQGAP2 IRF2BP2 IRF4 IRF7 IRF8 ISG20 ITGAE ITM2C JCHAIN JOSD1 KLF3 KPNA2 KRT10 KRT5 KTN1 LAMP5 LDHB LDLRAD4 LGMN LILRA4 LILRB4 LIME1 LMAN1 LPIN1 LRR1 LRRC26 LSM5 LTB MALT1 MAN2B1 MAP1A MAP4K1 MAPK1IP1L MAPKAPK2 MDFIC MDN1 MED26 MIF4GD MLEC MLF2 MOB1B MSL2 MX1 MYBL2 MYL12A MYL12B MZB1 N4BP2 N4BP2L1 NBDY NDUFC2 NDUFS5 NIBAN3 NIN NME4 NOP58 NOPCHAP1 NOTCH4 NPM1 NR3C1 NR4A3 NRDC NREP NRROS NSMCE3 NUCB2 NUCLEOLIN NUDT22 OCIAD2 ODC1 OFD1 OGT OPN3 OSTC OTULINL P2RX1 P2RY14 P2RY6 P4HB PACSIN1 PAIP1 PALD1 PARK7 PAXX PCM1 PEBP1 PFKFB2 PFKFB3 PHB1 PHEX PHYKPL PIK3CG PIM2 PLAAT3 PLAC8 PLD4 PLP2 PMEPA1 PNISR PNN POLB POLR2A PPIA PPIB PPM1G PPM1K PPP1R14A PPP1R14B PPP1R16B PPP1R2 PQBP1 PRMT9 PTBP3 PTCRA PTGDS PTP4A1 PTPN1 PTPRCAP PTPRS RAB11FIP1 RABAC1 RAC2 RALGAPA1 RAN RANBP2 RASD1 RASSF2 RBBP4 RBBP6 RBM39 RBM4 RBMX RELL1 RFTN1 RGS1 RGS13 RGS2 RHEX RNASE6 RNASET2 RNF11 RNF126 RNF138 RNF149 RNF5 RPL10A RPL13A RPL22L1 RPL23A RPL3 RPL37A RPL5 RPL6 RPL7A RPLP0 RPS12 RPS2 RPS23 RPS25 RPS27 RPS27A RPS28 RPS3 RPS3A RPS4X RPS5 RPS6 RPS6KA2 RPS6KA4 RPS8 RPSA RRBP1 RUBCN RUNX2 SARAF SBDS SCAMP5 SCN9A SCT SEC11C SEC61B SEC61G SEL1L3 SELENOF SELENOS SELL SELPLG SEMA7A SEPHS1 SEPTIN1 SEPTIN11 SEPTIN6 SEPTIN9 SERPINF1 SF1 SFPQ SFT2D2 SH3BP4 SH3TC1 SHD SIDT1 SIVA1 SKIL SLA2 SLAMF7 SLC15A4 SLC20A1 SLC25A29 SLC32A1 SLC38A1 SLC3A2 SLC44A2 SLC7A5 SMARCB1 SMC6 SMIM14 SMIM3 SMIM5 SMPD3 SNRPN SNX9 SOCS1 SOX4 SPCS1 SPIB SPINT2 SPN SPON2 SRD5A1 SRP14 SRPRA SRSF10 SRSF2 SRSF7 SSR4 ST6GALNAC4 STMN1 SUB1 SULF2 SUSD1 SYNGR2 TAMALIN TAX1BP3 TCF4 TCL1A THBD THEMIS2 TM9SF2 TMED10 TMED2 TMED9 TMEM109 TNFRSF21 TOMM20 TOX2 TP53I11 TP53I13 TPM2 TRABD TRAF4 TRAM1 TRIM22 TSEN54 TSPAN13 TSPAN3 TSPYL2 TTC3 TXN TXNL4A UBB UBE2D2 UBE2J1 UBXN4 UCP2 UGCG UNC93B1 USF2 USP11 UXT VASH2 VEGFB WDFY4 XBP1 YPEL5 YWHAZ ZBTB18 ZC3HAV1 ZDHHC17 ZFAT ZFP36L2 ZNF10 ZNF331 ZNF706 ZRANB2

Column: 41467_2022_32627_MOESM6_ESM.xlsx-20_T-cell_subsets-gene_name_Cycling_T_cells
Caption: PCA, UMAP, and Leiden clustering independently for further analysis. For these analyses, the first **3**  Supplementary Data 3
Genes (496): ACAA2 ACAT2 ACOT7 ACTB ACTG1 ACTR3 ACYP1 ADRM1 ANAPC11 ANAPC15 ANLN ANP32B ANP32E ANXA2 ANXA5 AP1M1 AP2S1 ARHGAP11A ARL6IP1 ARPC1B ARPC2 ARPC3 ARPC5 ARPC5L ASF1B ASPM ATAD2 ATAD5 ATP1B3 ATP5F1B ATP5F1C ATP5MC3 ATP5MF ATP5PF AURKB BANF1 BARD1 BAZ1B BCL2L12 BIRC5 BLOC1S1 BOLA3 BRCA1 BRCA2 BUB1 BUB3 C12orf75 CACYBP CALM2 CALM3 CARHSP1 CBX3 CBX5 CCDC167 CCDC34 CCNA2 CCNB1 CCNB2 CCT5 CCT6A CD38 CD59 CD74 CDC20 CDC25B CDC45 CDCA2 CDCA3 CDCA4 CDCA5 CDCA7 CDCA8 CDK1 CDK2 CDK2AP2 CDK4 CDKN2A CDKN2C CDKN3 CDT1 CENPA CENPE CENPF CENPH CENPK CENPM CENPN CENPU CENPW CENPX CEP55 CEP57 CFL1 CHAF1A CHCHD2 CHEK1 CIAO2A CISD2 CKAP2 CKAP2L CKAP5 CKS1B CKS2 CLIC1 CLSPN CLTA CMC2 CNTRL COMMD4 COPE COPS3 CORO1A COTL1 COX17 COX5A COX6A1 COX6C COX8A COXFA4 CRIP1 CYC1 DAZAP1 DBI DCTN3 DCXR DDB2 DDX39A DEK DEPDC1B DHFR DIAPH3 DLGAP5 DNAJC15 DNAJC9 DNMT1 DTL DTYMK DUSP4 DUT DYNC2I2 DYNLL1 EBP EIF4A3 ELAVL1 ELOB ELOC ENO1 ERH ESCO2 ETFB EXOSC8 EZH2 FABP5 FAM111A FANCI FBXO5 FDPS FEN1 FIBP FKBP1A FOXM1 GALM GAPDH GET3 GGCT GGH GINS2 GMNN GNAI2 GNB2 GNG5 GPAA1 GSTO1 GTF3C6 GTSE1 GUSB H1-2 H1-3 H1-4 H1-5 H2AC11 H2AC13 H2AC14 H2AC17 H2AC20 H2AX H2AZ1 H2AZ2 H3-3A H3C2 H4C3 HADH HAUS1 HAUS4 HELLS HINT2 HIRIP3 HJURP HLA-DRA HLA-DRB1 HMGA1 HMGB1 HMGB2 HMGB3 HMGN1 HMGN2 HMMR HNRNPA2B1 HNRNPA3 HNRNPAB HNRNPD HNRNPF HNRNPR HPRT1 HSBP1 HSP90AA1 HSPD1 IDH2 IFI16 IFI27L1 IFI27L2 IFT25 ILF2 ILK INCENP ITGB1BP1 ITGB3BP JPT1 KIF11 KIF14 KIF15 KIF20B KIF22 KIF23 KIF2C KIFC1 KNL1 KPNA2 KPNB1 LBR LDHA LIG1 LMNB1 LMNB2 LRR1 LRRC59 LSM2 LSM3 LSM4 LSM5 MACROH2A1 MAD2L1 MAD2L2 MCM2 MCM3 MCM4 MCM5 MCM6 MCM7 MDH1 MEA1 MELK MIS18BP1 MKI67 MND1 MPC2 MRPL13 MRPL27 MRPL28 MRPL37 MRPL51 MRPL52 MRPS16 MT1E MT2A MTCH2 MTHFD1 MTHFD2 MXD3 MYBL2 MYL6 MYL6B MZT1 MZT2A MZT2B NAA38 NABP2 NAP1L1 NASP NCAPD2 NCAPD3 NCAPG NCAPG2 NCAPH NCAPH2 NDC80 NDUFA2 NDUFA6 NDUFB11 NDUFB2 NDUFB3 NDUFB6 NDUFS6 NDUFS8 NEIL3 NONO NRM NSD2 NUCKS1 NUDT1 NUDT21 NUDT5 NUF2 NUSAP1 NUTF2 ORC6 PA2G4 PAFAH1B3 PARK7 PARP1 PCLAF PCMT1 PCNA PDCD5 PDIA6 PFN1 PGAM1 PHF19 PIN1 PKM PKMYT1 PLK1 PMAIP1 PMVK POC1A POLR3K POMP POP7 PPIA PPIH PPM1G PPP1CA PPP4C PRC1 PRDX1 PRDX2 PRDX3 PRPSAP1 PSIP1 PSMA2 PSMA4 PSMA5 PSMA6 PSMA7 PSMB2 PSMB3 PSMB6 PSMB8 PSMB9 PSMC3 PSMD1 PSMD14 PSMD8 PSME2 PSMG2 PTMA PTTG1 RAB5IF RABL6 RAC1 RAC2 RACGAP1 RAD21 RAD51AP1 RAD51C RALY RAN RANBP1 RBBP4 RBBP7 RBBP8 RBM17 RBX1 RFC2 RFC4 RHEB RHOA RMI2 RNASEH2A RNASEH2B RNASEH2C RPA3 RPL39L RRM1 RRM2 RTN3 RUVBL2 SAC3D1 SAE1 SARNP SEC11A SET SGO1 SGO2 SHCBP1 SHMT2 SIVA1 SKA2 SLBP SLC25A3 SLC25A5 SMARCB1 SMC1A SMC2 SMC3 SMC4 SMS SNRNP25 SNRPA SNRPB SNRPC SNRPD1 SNRPD3 SNRPE SNRPF SNRPG SPAG5 SPC24 SPC25 SRP9 SRSF3 SSNA1 SSRP1 STMN1 STOML2 SUB1 SUMO2 SUPT16H SUZ12 TACC3 TALDO1 TCF19 TCP1 TFDP1 THOC3 TIMELESS TIMM10 TK1 TMEM106C TMEM14A TMEM160 TMPO TOP2A TOPBP1 TPGS2 TPI1 TPM3 TPM4 TPX2 TROAP TTF2 TUBA1B TUBA1C TUBB TUBB4B TUBG1 TXN TXNDC17 TYMS UBE2A UBE2C UBE2I UBE2S UBE2T UFD1 UHRF1 UQCC2 UQCRC1 UQCRH UQCRQ USP1 VDAC1 VDAC3 VIM VPS29 VRK1 WDR1 YBX1 YEATS4 YIF1B YWHAE YWHAH YWHAQ ZCRB1 ZDHHC12 ZWINT

Column: 41467_2022_32627_MOESM6_ESM.xlsx-20_T-cell_subsets-gene_name_CD8_C1_LEF1
Caption: PCA, UMAP, and Leiden clustering independently for further analysis. For these analyses, the first **3**  Supplementary Data 3
Genes (477): A1BG ABLIM1 ABRAXAS1 ACTN1 ADD3 ADPRM AIF1 AK3 AK5 AKR1B1 AKTIP ALKBH7 ANP32B ANTKMT ANXA2R AP1M1 APBA2 APBB1 APEX1 ARHGAP45 ARHGEF10 ARL2 ARMH1 ATF7IP2 ATIC ATM ATP5F1A ATP5MC1 ATP5MG ATP5MJ ATP6V0E2 BACH2 BCAS4 BCL11B BEX2 BEX3 BEX4 BIN1 BIN2 BNIP3 BTF3 BZW2 C11orf21 C12orf57 C1QBP C1orf162 CAMK4 CARS1 CCDC57 CCDC85B CCND3 CCR7 CCT2 CCT3 CD248 CD27 CD48 CD55 CD79A CD8A CD8B CD8B2 CDC25B CEBPZOS CFAP68 CHCHD10 CHMP7 CIAPIN1 CLEC11A CLNS1A CNN2 CNPY3 COMMD6 COX4I1 COX6C COX7C CPNE2 CRBN CRLF3 CTSW CYB5A CYFIP2 CYTH4 DAP3 DDT DDX18 DENND2D DGKA DGKZ DNAJC19 DPEP2 DPH5 DSEL EAPP ECRG4 EEF1A1 EEF1B2 EEF1D EEF1G EEF2 EGLN2 EIF2A EIF2D EIF2S3 EIF3D EIF3E EIF3F EIF3G EIF3H EIF3K EIF3L EIF3M EIF4B EIF4EBP3 EIF5A EPHX2 ERP29 ESD ESYT1 EXOSC5 FAM107B FAM162A FAM32A FAU FBL FBLN5 FBXO32 FCER1G FCMR FLT3LG FNTA FOXP1 FTL FXYD7 GCC2 GGNBP2 GIMAP1 GIMAP2 GIMAP4 GIMAP5 GIMAP6 GIMAP7 GLRX GPSM3 GRAP2 GYPC GZMM H1-3 H4C3 HADHA HBB HINT1 HMGN3 HNRNPA1 HPCAL1 HSBP1L1 HSD17B11 HSPB1 IFITM3 IGSF8 IL16 IL17RA IMPDH2 ISYNA1 ITGA6 KIF2A KLF13 KLF2 KLF3 KLRK1 LAGE3 LBH LCLAT1 LDHB LDLRAP1 LEF1 LETMD1 LIMD2 LIME1 LITAF LRPPRC LRRN3 LSM4 LSM5 LSR LTA4H LTB LUC7L3 LY9 MAGEF1 MAL MAML2 MAX MCUB METAP1D MFNG MICOS13 MKRN1 MLXIP MMP28 MRPL3 MRPS18B MRPS21 MRPS25 MSL3 MT-ATP6 MT-ATP8 MT-CO2 MT-CO3 MT-CYB MT-ND1 MT-ND2 MT-ND3 MT-ND4 MT-ND4L MT-ND5 MT1F MTRFR MYC MZT2B NAA16 NACA NAP1L1 NBEAL1 NBPF15 NBPF26 NCBP2AS2 NDFIP1 NDUFC1 NDUFS2 NELL2 NHP2 NIFK NME2 NOG NOP53 NOSIP NPAT NPM1 NSA2 NSG1 NSMCE1 NT5E NUAK2 NUCB2 ORMDL3 OXLD1 OXNAD1 P2RY8 PA2G4 PABPC1 PABPC4 PADI4 PAQR8 PASK PCBP2 PCED1B PCSK1N PDE3B PDK1 PECAM1 PFDN5 PHB2 PIK3CD PIK3IP1 PLAC8 PLEKHA1 PLEKHB1 PNISR PPA1 PPP1R3E PRAG1 PRDX6 PRKAR1B PRMT2 PSIP1 PTPN6 RAB24 RACK1 RASA3 RASGRP2 RASSF3 RBIS RCAN3 RCC1 RCSD1 REG4 RETREG1 RGS10 RIC3 RIN3 RIPOR2 RPA2 RPL10 RPL10A RPL11 RPL12 RPL13 RPL13A RPL14 RPL15 RPL17 RPL18 RPL18A RPL19 RPL21 RPL22 RPL23 RPL23A RPL24 RPL26 RPL27 RPL27A RPL28 RPL29 RPL3 RPL30 RPL31 RPL32 RPL34 RPL35 RPL35A RPL36 RPL36A RPL37 RPL37A RPL38 RPL39 RPL4 RPL41 RPL5 RPL6 RPL7 RPL7A RPL8 RPL9 RPLP0 RPLP1 RPLP2 RPS10 RPS11 RPS12 RPS13 RPS14 RPS15 RPS15A RPS16 RPS17 RPS18 RPS19 RPS2 RPS20 RPS21 RPS23 RPS24 RPS25 RPS27 RPS27A RPS28 RPS29 RPS3 RPS3A RPS4X RPS4Y1 RPS5 RPS6 RPS7 RPS8 RPS9 RPSA RSAD1 RSL1D1 RSL24D1 RUNX2 S100B S1PR1 S1PR4 SAMHD1 SATB1 SCML1 SDCCAG8 SEC62 SELENOH SELL SERINC5 SERPINB6 SFI1 SFXN1 SGF29 SH3YL1 SMDT1 SMIM20 SMPD1 SNRK SNRPA SNRPD2 SNRPE SNRPF SNRPN SORBS3 SORL1 SPINK2 SPINT2 SREBF1 SRP9 SRSF5 SRSF8 SSBP1 SSR2 ST13 ST3GAL1 ST6GAL1 STK38 STMN1 STMN3 SYPL1 TATDN1 TBCA TCEA3 TCF7 TESPA1 TFAM TGFBR2 THEM4 THYN1 TIMM13 TIMM9 TKT TLE4 TLE5 TMEM106B TMEM123 TMEM18 TMEM204 TMEM243 TMEM256 TMEM63A TMIGD2 TMSB10 TOMM20 TOMM7 TPP2 TPST2 TPT1 TRABD2A TRAF3IP3 TRAP1 TSPAN32 TSTD1 TTC14 TTC3 TXK TXN2 TXNIP TZMP1 U2AF1L4 UBA52 UBL7 UBTF UQCRB UQCRH USP11 UXS1 UXT VIPR1 VPS51 VSIR XPA YBX3 ZFAND1 ZNF101 ZNF22 ZNF302 ZNF429 ZNF493 ZNF91 ZRANB2
